Paper: PMC11167437
Source: Rummagene, which extracts columns of genes from supplementary tables. Genes are given as human symbols even where the study used another organism, and not in the table's order.

Column: mmc3.xlsx-Gene_fusions-Right_gene
Genes (6): ASPSCR1, ERG, FLI1, FOXO1, SSX1, SSX2

Column: mmc5.xlsx-Genes_list-gene
Genes (490): AARD, ACCS, ACOT2, ACRBP, ACYP1, ADA2, ADAM33, ADGRA1, ADM2, ADRA1D, ADRA2B, AGBL2, AHSG, AK3, AKR1E2, ALDH2, ALS2CL, ALX4, AMELX, AMZ1, ANKAR, ANKLE1, ANKRD66, ANXA11, AP1S3, AQP4, AQP5, ARAP3, ARL9, ARPC1B, ARX, ASIC4, ATF7IP2, ATP13A4, ATP13A5, ATP2A3, ATP2C2, ATP8B3, AXL, B3GALT5, BANK1, BHLHE22, BRINP3, BSPRY, BTC, C17orf107, C1orf105, C5orf52, C8orf34, CABCOCO1, CACNA1S, CAMKV, CAPS, CARD6, CASP8, CATSPERT, CBY2, CCDC182, CCDC196, CD109, CD40, CDH1, CDH11, CDH8, CDH9, CDHR2, CDK15, CDX2, CDYL, CEACAM5, CEACAM6, CEACAM7, CECR2, CES4A, CFAP251, CFAP65, CHRM3, CHRNA1, CHRNB1, CHRND, CLDN1, CLDN15, CLVS2, CLXN, CMBL, CNTFR, CNTN1, CNTNAP5, COX6B2, COXFA4L3, CPE, CPEB4, CPNE7, CPNE8, CRIP1, CRPPA, CSNK2A3, CT45A10, CTHRC1, CTSZ, CXCL6, CYP7A1, DAW1, DBNDD2, DCC, DENND4C, DERL3, DES, DEUP1, DIDO1, DIO2, DMGDH, DMPK, DNAH9, DNAJA4, DNASE1L1, DOK1, DOP1A, DPY19L2, DYRK1B, DYSF, ECHDC2, ECI1, ECT2L, EFCAB10, EFCAB12, ELL3, ELOVL3, ELOVL4, EML2, ENO4, ENPEP, ENTPD2, EPGN, EPHA1, EPOR, EPS8L2, ESYT3, EXOC3L1, F11R, FABP5, FAIM, FAM111A, FAM162B, FAM163B, FAM170B, FAM216B, FES, FEV, FEZF1, FGF11, FGF5, FGF8, FITM1, FOXI2, FSIP2, FUOM, FUT4, FUT9, GAL3ST3, GALNT3, GBP4, GLB1L2, GLB1L3, GPR151, GPR174, GPR88, GRAMD2B, GRHL2, GRHL3, GRIK4, GRP, GSAP, GSDMD, GSTCD, GSTM2, GTPBP2, GUCY1A1, HAPLN1, HDHD3, HEXIM2, HLCS, HOXC8, HOXD11, HOXD13, HOXD3, HPDL, HS3ST1, HS3ST4, HSD11B2, HSD17B8, HSPA2, HTR1B, HYLS1, ICAM4, ICAM5, IFITM1, IFITM10, IGFBP1, IGFBP7, IGLL5, IGSF21, IL17A, IL17F, INMT, IRF6, ISLR2, ITPRIPL2, IZUMO1R, KANK3, KCNAB3, KCNB1, KCNE4, KCNH8, KCNIP2, KCTD14, KLHL1, KLHL30, KLHL40, KLHL42, KRT7, KRTAP2-3, KRTAP5-6, KY, L1TD1, LACRT, LAD1, LGALS3, LGALS8, LPAR2, LRAT, LRMDA, LRRC36, LRRC56, LRRC70, LRRK1, LRRN4CL, LSP1, LY6G5C, LY75, MACC1, MAFG, MAGEB5, MAMSTR, MDFIC, ME1, MEF2B, MEGF10, MFAP4, MINDY4, MLH3, MMP10, MMRN1, MSRB2, MYH1, MYH4, MYL1, MYL9, NAALAD2, NCKAP1L, NECAB1, NEK9, NES, NEURL3, NHLRC1, NIPAL4, NLRX1, NMNAT3, NMUR1, NOS1, NPR3, NPY5R, NR0B1, NRN1L, OCA2, ODAD1, ODAPH, OLFM4, OLR1, OR10G2, OR2L13, OR4E2, OR51A7, OR51G2, OR8D4, OTOL1, OTP, OXTR, P2RX2, P2RY10, P2RY6, P4HTM, PADI2, PAX1, PCDH20, PCDHAC2, PCDHB15, PCDHGB2, PCDHGB5, PCP4L1, PEX11A, PEX2, PF4V1, PHETA1, PHETA2, PHF11, PHOX2A, PICK1, PIWIL3, PKHD1, PKP1, PLEC, PLPPR4, PLXNB2, POM121L12, PON3, POU4F2, PPP1R17, PRAC1, PRAC2, PRKCB, PROK2, PRR29, PSG9, PTCHD4, PTGS2, PTK2B, PVALEF, PYDC1, QPCT, QRFPR, RAB38, RAB3D, RAMP1, RAPGEF2, RASAL1, RASSF10, RCN3, RERGL, RFX8, RGCC, RHBDF2, RHOF, RILP, RIN1, RIN2, RIPK4, RND2, RNF133, RNF135, RNF175, ROBO3, RPP25, RSAD2, RUBCNL, RYR2, S100A10, SACK1G, SACK1H, SAMD13, SERHL2, SERPINA7, SERPINB1, SERPINB9, SEZ6, SH2D3C, SH2D4A, SHROOM1, SIAH3, SIDT1, SKOR1, SLC15A5, SLC16A3, SLC17A9, SLC19A3, SLC22A15, SLC22A5, SLC2A10, SLC35D2, SLC39A4, SLC44A2, SLC6A18, SLC6A19, SLC8A2, SLFN11, SLMAP, SMIM10, SMYD1, SOSTDC1, SOX11, SOX6, SP5, SPACA1, SPACA3, SPAG17, SPAM1, SPEF2, SPHKAP, SPMAP2L, SPOCK2, SPRR2F, SRPK3, SSH3, SSTR1, SSTR4, STEAP1B, STEAP2, STPG2, STXBP2, SUN1, SYNC, TAS2R16, TBX1, TCEAL7, TCERG1L, TCIRG1, TEC, TEKT2, TENM3, TERT, TESMIN, TGM2, THEM4, TICAM2, TMBIM1, TMCO4, TMEM144, TMEM14B, TMEM151A, TMEM176B, TMEM210, TMEM273, TMEM52B, TMEM61, TMEM62, TNFSF11, TNS3, TOM1L1, TOMM20L, TOX2, TPD52L1, TRAF3IP2, TRDN, TREM2, TREML1, TRH, TRHDE, TRIM17, TRIM72, TRIP6, TRMT9B, TSPAN15, TSPAN8, TSPO, TTC12, TTC9B, UBE2E3, UGT2B7, UGT3A2, UNCX, USH1C, USP6, VASN, VRK2, VSNL1, WDR17, WDR93, WHRN, WNK2, WNT10A, WNT5A, WSB2, XKR8, YJEFN3, ZBTB46, ZC2HC1C, ZEB1, ZFP36L1, ZFYVE28, ZNF217, ZNF232, ZNF341, ZNF382, ZNF536, ZNF660, ZNF783, ZNF880, ZP3, ZSCAN25, ZSWIM2

Column: mmc6.xlsx-Genes_list-Gene
Genes (37): ATP8B2, CD24, CDH15, CDH8, CHRNA1, CHRNB1, CHRND, CHRNG, DLG2, EPCAM, FCGRT, FGFR4, GPR108, ICAM3, IL10RA, IL13RA2, IL17RB, ITM2A, LINGO1, LPAR3, LRFN3, MEGF10, MUSK, NCKAP1L, NHERF2, NPY1R, NPY5R, ORAI1, PANX3, PCDH17, PDGFRA, PLEK2, RAPSN, SGCA, SLCO5A1, TMEM14C, TMEM219
